Paper: PMC10315824
Source: Rummagene, which extracts columns of genes from supplementary tables. Genes are given as human symbols even where the study used another organism, and not in the table's order.

Column: fcvm-10-1040757.pdf-3-Nearest
Genes (7): CGNL1, COMMD7, LPA, PITX2, PPP2R1A, UCP1, XPO1
